Paper: PMC10792141
Gene lists read by software from the paper's tables and supplementary files (Rummagene). Names were converted to human gene symbols, whatever the organism studied; row order is not kept.

Column: 12672_2023_Article_850.nxml-Table_1-Gene
Genes (7): ALK, CDK6, MSH4, MSH6, PGR, PMS2, TP53
